Source: Rummagene, which extracts columns of genes from supplementary tables. Genes are given as human symbols even where the study used another organism, and not in the table's order.

Genes (7): CKM CSMD2 IGF2 MAB21L2 RFX4 TMEM59L ZNF503
Column: v1.xml-Table_1-Top_Upregulated_Genes

Genes (8): ALG5 ANKRD12 F2RL1 HSP90B1 PAWR SIAE THRAP3 ZIC1
Column: v1.xml-Table_1-Top_Downregulated_Genes

Paper: PMC10298833
